Paper: PMC13697154
Gene lists read by software from the paper's tables and supplementary files (Rummagene). Names were converted to human gene symbols, whatever the organism studied; row order is not kept.

Column: Supplementary_Data.xlsx-Table_SI-Unnamed_1
Genes (2448): A2M, AAAS, AACS, AARS1, ABCA13, ABCA2, ABCF3, ABHD11, ABHD14B, ABHD16A, ABHD17C, ABTB3, ACAD8, ACAD9, ACADVL, ACBD7, ACP2, ACP6, ACSF2, ACTR1B, ACTR3B, ACTR3C, ACYP2, ADA, ADA2, ADAM17, ADAM28, ADCK1, ADCY4, ADCY6, ADGRA3, ADGRE2, ADGRG1, ADGRG2, ADORA3, ADPRH, ADPRHL1, ADPRS, ADRA2C, ADSS1, AEBP1, AGAP1, AGBL2, AGER, AGO3, AGR3, AHNAK2, AIF1, AIF1L, AIFM1, AIMP2, AIRIM, AKAP19, AKT1S1, ALAS1, ALDH3B1, ALDH3B2, ALDH5A1, ALDH6A1, ALG3, ALKBH6, ALOX5AP, ALPL, ALS2CL, AMOT, AMT, ANGPT2, ANKRA2, ANKRD35, ANKRD6, ANKRD65, ANO9, ANXA11, ANXA3, ANXA9, AOC3, AP1G2, AP1M2, AP2M1, AP3D1, APBB1IP, APBB3, APEH, APH1A, APLNR, APLP1, APOA1, APOBEC3G, APOC1, APOL1, APOL3, APRT, AQP1, AQP3, AQP5, AQP6, ARAP1, ARF5, ARFGEF2, ARFGEF3, ARFIP2, ARHGAP22, ARHGAP25, ARHGAP26, ARHGAP30, ARHGAP39, ARHGAP44, ARHGAP9, ARHGDIB, ARHGEF1, ARHGEF11, ARHGEF17, ARHGEF18, ARHGEF3, ARHGEF5, ARID2, ARL4C, ARL4D, ARMC3, ARMCX2, ARMCX6, ARNT2, ARPC5L, ARRB2, ARRDC1, ASB13, ASF1B, ASH1L, ASRGL1, ASS1, ASXL1, ATAT1, ATF3, ATF5, ATF6B, ATF7IP, ATG13, ATN1, ATOSA, ATP1A1, ATP2B4, ATP6AP1, ATP6V1B1, ATP6V1C2, ATP7B, ATPAF1, ATRN, ATXN2, ATXN7L3, AUH, AURKAIP1, AVIL, AXIN1, AXL, B3GALNT1, B3GALT4, B4GALT3, BABAM1, BACE1, BACE2, BAD, BAIAP2L1, BAX, BBOF1, BBOX1, BBS12, BCAM, BCAP31, BCAT1, BCKDHA, BCL2L1, BCL6, BCL6B, BCL7B, BDH1, BEND7, BEST1, BEX2, BEX4, BEX5, BGN, BHLHE41, BICD1, BICDL2, BLOC1S4, BMF, BMP7, BNIPL, BOLA1, BOP1, BRD2, BRD9, BRPF1, BRPF3, BSCL2, BSPRY, BST2, BTBD3, BTBD6, BTC, BTN3A3, BTNL9, BUD23, C11orf71, C12orf56, C14orf93, C15orf40, C17orf100, C19orf33, C19orf53, C1QA, C1QB, C1QC, C1QTNF3, C1R, C1RL, C1S, C1orf116, C1orf162, C1orf210, C1orf216, C1orf226, C1orf56, C1orf74, C2, C20orf96, C2CD5, C2orf42, C3, C3AR1, C3orf80, C5AR1, C6orf118, C6orf136, C6orf47, C6orf52, C7orf57, C8orf33, C8orf82, C9orf152, CA2, CA3, CABCOCO1, CABLES1, CABLES2, CACNB3, CACNG4, CADM1, CADPS, CAMKMT, CAMTA2, CAND2, CANT1, CAPG, CAPN10, CAPN13, CAPN3, CAPN5, CAPN9, CAPNS1, CAPRIN2, CAPS, CAPSL, CARD9, CARM1, CARNS1, CASKIN1, CBLB, CBS, CBX4, CCAR2, CCDC12, CCDC120, CCDC121, CCDC127, CCDC146, CCDC167, CCDC191, CCDC22, CCDC3, CCDC51, CCDC8, CCDC9B, CCL18, CCL2, CCL20, CCL28, CCL4, CCL8, CCM2L, CCN6, CCNA1, CCNB2, CCNE1, CCNO, CCNT2, CD14, CD163, CD1D, CD200, CD24, CD247, CD2BP2, CD300A, CD34, CD37, CD3E, CD4, CD52, CD53, CD55, CD68, CD74, CD81, CD86, CD9, CD93, CDAN1, CDC42SE1, CDC50B, CDCA5, CDCP1, CDH1, CDH3, CDH6, CDK16, CDK5RAP1, CDK5RAP3, CDKN2A, CDKN2B, CDR2, CDR2L, CDS1, CEBPA, CEBPB, CEL, CELF6, CELSR1, CELSR2, CENATAC, CENPW, CEP70, CEP72, CERS2, CERS4, CFAP119, CFAP126, CFAP144, CFAP263, CFAP276, CFAP300, CFAP43, CFAP44, CFAP45, CFAP52, CFAP53, CFAP69, CFAP70, CFB, CFI, CFTR, CGN, CGNL1, CHCHD1, CHCHD10, CHCHD5, CHCHD7, CHD1L, CHD3, CHD4, CHD7, CHMP2A, CHMP4C, CHODL, CHPF2, CHST1, CHST10, CHST12, CHST14, CHST2, CHST6, CIAO1, CIB1, CIB2, CIC, CILP, CIMAP3, CIPC, CKB, CLBA1, CLCF1, CLDN1, CLDN10, CLDN16, CLDN3, CLDN4, CLDN6, CLDN7, CLEC14A, CLGN, CLIC5, CLIC6, CLMN, CLN3, CLP1, CLPTM1, CLPTM1L, CLTRN, CLUL1, CMC1, CMTM3, CMTM4, CMTM8, CMTR1, CNKSR1, CNNM4, CNOT12, CNPY3, CNTN3, COA5, COG1, COG2, COG4, COL10A1, COL12A1, COL14A1, COL15A1, COL18A1, COL1A1, COL1A2, COL3A1, COL4A1, COL4A5, COL5A1, COL6A3, COL8A2, COL9A1, COL9A2, COL9A3, COLEC11, COLEC12, COP1, COPRS, COPS7B, COQ10A, COQ8B, COQ9, CORO2A, CP, CPNE2, CPVL, CPXM1, CPZ, CRABP1, CRABP2, CRACR2B, CRAMP1, CRB2, CREB3, CREB3L4, CRELD1, CRIP2, CRTC2, CRY2, CRYAB, CSNK1D, CSPG5, CSRNP2, CTAGE4, CTC1, CTCFL, CTDSP2, CTF1, CTHRC1, CTNS, CTSD, CTSF, CTSH, CTSK, CTSS, CTSV, CTSW, CUEDC1, CUL7, CUL9, CUTA, CWC25, CX3CL1, CX3CR1, CXCL1, CXCL10, CXCL11, CXCL13, CXCL16, CXCL17, CXCL5, CXCL6, CXCL9, CXCR4, CXXC1, CXXC5, CYB561, CYB5R1, CYBA, CYBC1, CYC1, CYFIP2, CYP2R1, CYP2S1, CYP4B1, CYP4F11, CYP4X1, CYYR1, D2HGDH, DACH1, DACT2, DAPL1, DAPP1, DBN1, DBNDD1, DCAF1, DCAF15, DCAF16, DCAF4, DCDC2, DCP1B, DCTPP1, DCUN1D2, DDA1, DDAH2, DDIT3, DDOST, DDR1, DDRGK1, DDX39A, DDX41, DDX49, DDX60, DDX60L, DEDD2, DEF6, DEFB1, DEGS1, DENND2B, DENND2D, DENND4B, DENND6B, DEPP1, DEPTOR, DET1, DGKA, DHRS1, DHRS13, DHRS3, DHRS4L2, DHTKD1, DHX16, DHX58, DIAPH1, DIRAS3, DISP1, DKK2, DLK1, DLST, DMAC2, DMKN, DMPK, DMTN, DNAAF11, DNAAF2, DNAAF3, DNAAF4, DNAAF5, DNAJB12, DNAJB13, DNAJB2, DNAJC14, DNALI1, DNM1, DNMT1, DNMT3B, DNTTIP1, DOCK2, DOK5, DOK7, DOLK, DPAGT1, DPCD, DPF2, DPH2, DPM3, DPP3, DPY19L2, DPY30, DPYSL3, DRC11, DRC8, DROSHA, DSC2, DSG2, DSP, DTNB, DTX4, DUS1L, DUSP16, DUSP23, DXO, DYNC2H1, DYNC2I1, DYNC2I2, DYRK2, DYRK3, DYSF, E2F4, E2F5, E2F8, EBAG9, ECI1, ECRG4, ECT2, EDC3, EDEM2, EDN3, EDRF1, EEF2KMT, EFCAB12, EFEMP2, EFNA1, EFNA4, EFNB2, EFNB3, EFS, EFTUD2, EGFL6, EGLN3, EGR2, EHF, EID2, EIF2AK1, EIF2AK3, EIF2B1, EIF2B5, EIF2D, EIF4G1, EIF5B, EIPR1, ELF3, ELMO2, ELMO3, ELOVL1, ELOVL7, EMC10, EMILIN3, EML1, EMSY, EMX2, ENDOG, ENGASE, ENKUR, ENO1, ENO2, ENO3, ENPEP, ENPP4, ENPP5, ENTPD3, ENTREP3, EOLA1, EPB41L4A, EPB41L5, EPC2, EPCAM, EPHA1, EPHA2, EPHB6, EPHX2, EPHX4, EPN1, EPOR, EPPK1, EPYC, ERBB2, ERBB3, ERBB4, ERF, ERGIC1, ERGIC3, ERMARD, ERP27, ERV3-1, ESAM, ESM1, ESPL1, ESPN, ESR1, ESRP1, ESRP2, ESRRG, ESYT2, ETV4, EVA1A, EVA1C, EVPL, EXD2, EXOC4, EXOC7, EXOC8, EXOSC4, EXPH5, EXT1, EYA2, EZR, F11R, F2R, F2RL1, FAAH, FAAH2, FADD, FAM107A, FAM117A, FAM131A, FAM171A1, FAM174A, FAM193A, FAM20C, FAM241B, FAM3B, FAM47E, FAM50A, FAM50B, FAM53A, FAM81B, FAM86B1, FAM90A1, FANCF, FANCG, FANK1, FARP1, FAS, FASTKD4, FAXDC2, FBLN5, FBN3, FBP1, FBRS, FBXL14, FBXL19, FBXL2, FBXL6, FBXO15, FBXO16, FBXO2, FBXO34, FBXO46, FBXO6, FBXW4, FBXW8, FBXW9, FCER1G, FCGBP, FCGR2B, FCGR3A, FCRLB, FCSK, FES, FGF11, FGF18, FGFR3, FGGY, FGL2, FGR, FHDC1, FHIP1B, FIBIN, FIG4, FJX1, FKBP10, FKBP1B, FKBP2, FKBP4, FLAD1, FLNA, FLNB, FLOT2, FMO4, FMOD, FNDC1, FOCAD, FOLR1, FOLR3, FOXJ1, FOXM1, FOXQ1, FPR3, FRAT1, FRAT2, FRMD4B, FRZB, FURIN, FUT1, FXYD3, FZD1, FZD10, FZD3, FZD8, GAA, GAB2, GABBR1, GABRE, GABRP, GALNT12, GALNT14, GALNT18, GALNT3, GALNT6, GALT, GANAB, GAREM1, GARIN5A, GAS6, GBA1, GBGT1, GBP1, GBP2, GBP3, GCC2, GCDH, GCHFR, GCNT1, GDI1, GDPD2, GDPD5, GFUS, GGT6, GIGYF1, GIMAP4, GIMAP8, GIPC1, GJA4, GJB1, GJB2, GKAP1, GLB1, GLDC, GLIPR2, GLMP, GLRB, GLS2, GLYR1, GMNC, GMPPA, GMPR, GMPR2, GNB2, GNL2, GNPAT, GOLGA2, GOLGA8A, GOLGA8B, GOLGB1, GOLT1A, GORAB, GORASP1, GORASP2, GPAA1, GPR160, GPR162, GPR173, GPR183, GPR34, GPR39, GPR65, GPR84, GPRC5C, GPSM3, GPT2, GPX1, GPX3, GPX7, GRAMD1A, GRAMD1C, GRAMD2A, GRAMD4, GRB7, GRHL1, GRHL2, GRHL3, GRIA2, GSAP, GSDMB, GTF2H4, GTF3A, GTF3C1, GUCY1B1, GUSB, GYG2, GZMB, H1-0, H1-2, H2AC25, H2AC8, H2BC21, H2BC5, HACD4, HAGH, HAPLN3, HARS1, HAUS8, HAVCR2, HCFC1R1, HCLS1, HDAC6, HDDC2, HDGF, HDLBP, HEBP2, HEPH, HEXIM2, HEY2, HGS, HGSNAT, HHAT, HHEX, HID1, HINFP, HINT2, HIRA, HIVEP1, HKDC1, HLA-DMA, HLA-DMB, HLA-DPA1, HLA-DPB1, HLA-DRA, HLA-DRB1, HLA-DRB3, HLA-DRB5, HMCN1, HMGA1, HMGN3, HNRNPU, HNRNPUL2, HOGA1, HOMER2, HOOK1, HOPX, HOXB2, HOXB3, HOXB4, HOXB5, HOXB7, HOXD1, HOXD3, HPN, HPS3, HPS6, HRH1, HSD11B1L, HSD11B2, HSD17B8, HSD3B7, HSPA12B, HSPA1L, HSPBAP1, HTR2B, HTR3A, HYI, HYOU1, ICA1, ICAM2, ICAM3, ID4, IDH2, IDO1, IER5, IFI27, IFI44L, IFIH1, IFIT1, IFIT2, IFIT3, IFITM1, IFITM3, IFNAR2, IFRD2, IFT172, IFT27, IFT46, IFT54, IFT70A, IGFBP2, IGSF8, IGSF9, IL10RA, IL12A, IL17RD, IL18, IL18BP, IL1R1, IL1RAP, IL1RN, IL2RG, IL32, IL4I1, ILDR1, ILF3, IMPA2, INAVA, ING4, INHBB, INPP5E, INTS15, INTS3, INTS5, INTU, IP6K2, IPO4, IQCK, IRAK1, IRAK1BP1, IRF1, IRF2BP1, IRF6, IRF7, IRF9, IRX3, ISG15, ISG20, ISLR, ISM1, ISYNA1, ITFG2, ITGA7, ITGAM, ITGB2, ITGB4, ITGB5, ITGB7, ITGB8, ITM2C, ITPA, ITPKC, IWS1, JAGN1, JDP2, JTB, JUP, KANSL3, KAT2A, KAT5, KAT8, KATNAL2, KATNB1, KATNIP, KAZALD1, KCNE1, KCNE3, KCNK15, KCNK5, KCNS1, KCNS3, KCTD1, KCTD13, KCTD18, KDF1, KDM3A, KDM3B, KDM4A, KHNYN, KIAA0040, KIAA0753, KIAA1217, KIAA1671, KIF1A, KIF22, KIF24, KIF2A, KIF5C, KIFC1, KIFC2, KLC1, KLF5, KLF8, KLHDC1, KLHDC9, KLHL14, KLHL26, KLK10, KLK11, KLK13, KLK5, KLK6, KLK7, KLK8, KLRF1, KPNA2, KRT17, KRT18, KRT19, KRT23, KRT5, KRT6A, KRT7, KRT8, KRT80, KRTCAP3, KRTDAP, KTI12, L3MBTL1, LACTB2, LAIR1, LAMA1, LAMA3, LAMA5, LAMB2, LAMB3, LAMC2, LAMP3, LAMP5, LAPTM4B, LAPTM5, LARP6, LARS2, LCMT2, LCN2, LCP2, LDB1, LDOC1, LEMD2, LGALS3BP, LGR5, LGR6, LHPP, LIAT1, LIF, LIG1, LILRA2, LIMK2, LIMS3, LIN37, LLGL2, LMBR1L, LMO2, LMO3, LOC100129098, LONRF2, LOXL1, LOXL4, LPAR2, LPAR3, LPAR5, LPIN2, LPIN3, LRBA, LRG1, LRIG1, LRIG3, LRRC32, LRRC37A3, LRRC42, LRRN2, LRTOMT, LSM4, LSMEM1, LSR, LTB, LTBP2, LTBP3, LTBR, LUC7L, LY6E, LY75, LY86, LYPD1, LYPD6B, LZTFL1, LZTR1, LZTS2, M1AP, MACROH2A2, MAEA, MAF1, MAFB, MAGEF1, MAL, MAL2, MAN2A2, MAN2B1, MANBAL, MANSC1, MAP3K12, MAP3K4, MAP3K8, MAP4K1, MAP7, MAP9, MAPK13, MAPK8IP3, MARS2, MARVELD2, MATN2, MAU2, MBD5, MBOAT1, MBOAT7, MCAM, MCAT, MCM2, MCM3AP, MCM7, MCM9, MCRS1, MCUR1, MDH1B, MDH2, MDK, MECOM, MED24, MED25, MEIS1, MEN1, MEOX1, MEPCE, MERTK, MEST, METTL13, METTL25B, METTL3, MEX3A, MEX3D, MFAP2, MFAP5, MFHAS1, MFSD6, MGAT4B, MGME1, MGMT, MGP, MGST1, MGST2, MIA2, MIA3, MIEN1, MIF, MIGA2, MINDY1, MIPEP, MISP, MKNK2, MKS1, MLF2, MLH1, MLLT1, MLPH, MMAA, MMP12, MMP19, MMP7, MOAP1, MOB3B, MOB3C, MOCS1, MOGS, MON1A, MORN2, MORN5, MOSPD3, MOV10, MPDU1, MPEG1, MPPE1, MPPED2, MPZL2, MR1, MREG, MRI1, MRPL12, MRPL2, MRPL23, MRPL24, MRPL33, MRPS26, MRPS34, MRRF, MS4A4A, MS4A6A, MS4A7, MSANTD2, MSI1, MSLN, MSN, MSR1, MST1, MST1R, MT1F, MT1G, MT1H, MT1M, MTFP1, MTOR, MTX1, MUC1, MUC16, MUC20, MUC4, MUS81, MVB12A, MX1, MX2, MXRA5, MYCL, MYCN, MYD88, MYEF2, MYH10, MYH14, MYO1E, MYO1F, MYO5C, MYO6, MYO7A, MYO9B, MYOF, MYPOP, MYRF, N4BP2L1, NAA60, NADSYN1, NAPEPLD, NAT10, NAT14, NAXE, NBAS, NCALD, NCAPD3, NCDN, NCF4, NCK2, NCKAP1L, NCKIPSD, NCMAP, NCOA6, NCSTN, NDE1, NDRG4, NDST2, NDUFB10, NDUFS8, NDUFV1, NECTIN2, NECTIN4, NEK6, NELFE, NEO1, NEURL1B, NFE2L3, NFKB2, NGEF, NGLY1, NHERF1, NHLRC1, NHSL3, NIBAN2, NID2, NINJ2, NLRP2, NMB, NME3, NME4, NMI, NMNAT2, NMU, NOD1, NOD2, NOL4L, NOP2, NPDC1, NPR1, NPR2, NPRL2, NPTX2, NPTXR, NR1H3, NRARP, NRBP2, NRCAM, NRDE2, NRSN2, NSD1, NSG1, NSMCE1, NSUN7, NT5C, NT5C2, NTF4, NUAK2, NUBP1, NUDT14, NUDT16L1, NUMA1, NUP205, NUP210, NUTM2A, NWD1, NXF1, NXN, NXPH4, OAF, OAS1, OAS2, OAS3, OASL, OCEL1, OCIAD2, OCLN, ODC1, OFD1, OGDHL, OLFML2B, OLFML3, OLR1, ORAI1, ORC6, OSBPL3, OXGR1, P2RY2, P2RY6, P4HA2, P4HTM, PABPC1L, PACRG, PACS1, PACS2, PAK1, PALD1, PAMR1, PAN2, PANK4, PANX2, PARD3, PARD6B, PARP3, PARP6, PARP9, PARS2, PASK, PATJ, PATZ1, PAX8, PCBD1, PCDH19, PCDHB10, PCDHB14, PCDHB2, PCDHB5, PCDHB6, PCED1A, PCM1, PCOLCE, PDCD11, PDE6B, PDE9A, PDGFRB, PDGFRL, PDHA1, PDIA5, PDLIM1, PDZK1IP1, PEA15, PECAM1, PELI1, PEX1, PEX14, PEX19, PEX6, PFDN6, PFKFB4, PFKP, PFN1, PGAP2, PGAP6, PGBD5, PGGHG, PGM2L1, PGM5, PHC3, PHF1, PHF11, PHF23, PHKA2, PHKG2, PHLDA3, PHLDB1, PHRF1, PHYHD1, PI3, PI4KA, PIAS3, PIDD1, PIERCE1, PIGO, PIGQ, PIGT, PIH1D1, PIK3C2B, PIK3IP1, PIK3R3, PILRA, PIM2, PIN1, PIP4K2C, PIP4P1, PIP5K1C, PISD, PKN1, PKP3, PLA2G15, PLA2G7, PLAAT1, PLAAT4, PLAG1, PLAGL2, PLAU, PLCD1, PLCH1, PLCL2, PLEKHA6, PLEKHA7, PLEKHB1, PLEKHG1, PLEKHG3, PLEKHH1, PLEKHM2, PLEKHO1, PLLP, PLOD1, PLOD3, PLPP6, PLS1, PLTP, PLXDC2, PLXNB1, PLXNB2, PMPCA, PMVK, PNKD, PNKP, PNMA2, PNMA8A, PNOC, PNPLA2, PODXL, POFUT2, POGK, POLG, POLR1A, POLR3E, POP7, POR, POU2AF3, POU2F3, PPFIA4, PPFIBP2, PPIF, PPIP5K1, PPL, PPM1M, PPOX, PPP1CA, PPP1R10, PPP1R11, PPP1R13B, PPP1R13L, PPP1R14C, PPP1R16A, PPP1R16B, PPP1R1B, PPP1R26, PPP1R35, PPP1R7, PPP1R9A, PPP1R9B, PPP2R2D, PPP4R1, PPRC1, PRAME, PRCC, PRDM1, PRDM10, PREX1, PRICKLE1, PRIMA1, PRKACA, PRKCD, PRKCH, PRKCQ, PRKCZ, PRKD2, PRKX, PRMT2IP, PRMT5, PRMT6, PROM1, PROSER1, PRPF19, PRPF6, PRPF8, PRR15, PRR15L, PRR29, PRSS21, PRSS8, PSD4, PSENEN, PSKH1, PSMD13, PSRC1, PTAFR, PTGDS, PTGER2, PTGES, PTGS1, PTH2R, PTK2B, PTK7, PTP4A3, PTPN6, PTPRA, PTPRF, PTPRU, PTX3, PUF60, PXDN, PXMP2, PXYLP1, PYCARD, PYCR2, PYM1, PYROXD2, QPRT, R3HCC1L, RAB11FIP4, RAB24, RAB25, RAB34, RAB36, RAB38, RAB39B, RAB3D, RAB6B, RAB8A, RABEP2, RABIF, RAD23A, RAD51AP1, RAE1, RAI1, RAI2, RANBP10, RANBP2, RANBP9, RAP1GAP, RAPGEF5, RARG, RARRES1, RARRES2, RASA3, RASAL1, RASAL2, RASEF, RASGEF1A, RASIP1, RASSF1, RASSF4, RASSF5, RASSF7, RASSF9, RBAK, RBIS, RBM10, RBM11, RBM38, RBM42, RBM47, RBP1, RCBTB2, RCE1, REC8, RELCH, REM2, RER1, RERE, RESF1, RETREG2, RFC4, RFX1, RFX2, RFX5, RFXANK, RGCC, RGL2, RGL3, RGN, RGS1, RGS10, RGS19, RHBDD1, RHBDD2, RHBDF1, RHBDF2, RHBDL2, RHEX, RHOF, RHOG, RHOT2, RHOU, RHPN2, RIGI, RILP, RIPK3, RIPK4, RITA1, RMC1, RMI2, RMND5B, RNASE1, RNASE6, RNF123, RNF135, RNF144A, RNF150, RNF166, RNF183, RNF215, RNF24, RNF26, RNF31, RNF32, RNF40, RNF43, RNF44, RNFT2, RNH1, RNPC3, RNPEPL1, ROPN1L, ROR2, RORC, RPGR, RPGRIP1L, RPL41, RPN1, RPP25L, RPP38, RPRD2, RPS6KA1, RPS6KA4, RSAD2, RSPH1, RSPO3, RTKN, RTL10, RTL8B, RTL8C, RTP4, RUFY1, RUNDC1, RUNX3, RUSC1, RUVBL1, RWDD2A, RYR1, S100A1, S100A11, S100A14, S100A16, S100A2, S100A4, S100A9, SACK1H, SAFB2, SALL2, SAMHD1, SAMSN1, SAP130, SARS2, SASH3, SBK1, SCAF1, SCAMP3, SCAP, SCARA3, SCEL, SCGB1A1, SCGB1D1, SCGB1D2, SCGB2A1, SCN2B, SCNN1A, SCO2, SCRIB, SCRN2, SCYL3, SDC1, SDC4, SDF2L1, SDHAF4, SEC61A1, SECISBP2, SEL1L3, SELENBP1, SELENOH, SELL, SEMA3A, SEMA3B, SEMA4A, SEMA4C, SEMA4D, SEMA5B, SEMA6B, SENP8, SERINC2, SERPINA1, SERPINA3, SERPINA5, SERPINF1, SERPING1, SERPINI2, SETD6, SETDB1, SEZ6L2, SFRP2, SFRP4, SFTPD, SFXN2, SGMS1, SGPL1, SGPP2, SGSM2, SGSM3, SH2D3A, SH3BP4, SH3BP5L, SHARPIN, SHFL, SHISA5, SHMT2, SHROOM3, SIAE, SIGLEC1, SIGLEC7, SIPA1, SIX4, SIX5, SKAP1, SLAIN1, SLC11A1, SLC12A7, SLC12A8, SLC13A5, SLC15A2, SLC15A3, SLC16A5, SLC1A1, SLC1A3, SLC22A4, SLC25A27, SLC25A28, SLC25A29, SLC25A38, SLC25A39, SLC26A11, SLC26A2, SLC27A1, SLC27A3, SLC27A6, SLC29A2, SLC29A3, SLC2A1, SLC30A1, SLC33A2, SLC35A4, SLC35B2, SLC35F2, SLC35F6, SLC35H1, SLC37A1, SLC37A3, SLC37A4, SLC39A4, SLC39A7, SLC43A3, SLC44A2, SLC44A4, SLC45A4, SLC4A11, SLC4A2, SLC52A2, SLC5A2, SLC5A6, SLC61A1, SLC6A12, SLC6A9, SLC7A7, SLCO2A1, SLCO3A1, SLFN13, SLFN5, SLIT2, SLITRK5, SLPI, SMAD7, SMARCA4, SMARCC2, SMARCD3, SMCO4, SMG9, SMO, SMPD2, SMPDL3B, SMUG1, SMYD5, SNCG, SNRNP35, SNRNP70, SOCS3, SOD3, SORD, SORL1, SORT1, SOSTDC1, SOX13, SOX17, SP140L, SPA17, SPACA6, SPAG1, SPAG4, SPAG5, SPAG8, SPARC, SPARCL1, SPATA17, SPATA20, SPATA24, SPATA7, SPEF2, SPG11, SPHK2, SPI1, SPIDR, SPIN3, SPINDOC, SPINT1, SPINT2, SPMIP6, SPON1, SPP1, SPR, SPRY1, SPRY4, SPRYD4, SPSB2, SPSB3, SRC, SRD5A3, SRGAP3, SRP68, SSH3, SST, ST14, ST3GAL6, ST6GAL1, ST6GALNAC1, ST6GALNAC2, ST6GALNAC5, ST6GALNAC6, ST7, STAB1, STARD10, STAT3, STAT6, STC2, STIMATE, STING1, STK16, STK25, STK26, STK36, STK38, STON2, STOX1, STRA6, STRBP, STRIP1, STRN, STRN4, STX19, STX4, STYXL1, SULT1C2, SUMF1, SUOX, SUPT5H, SURF1, SUSD2, SUSD3, SUSD4, SVOPL, SWT1, SYK, SYNDIG1, SYNGR3, SYT11, SYT17, SYTL3, SYVN1, TACSTD2, TAF10, TAF6, TAOK2, TAP1, TAPBPL, TARBP1, TBC1D10B, TBC1D14, TBC1D2, TBC1D8, TBCC, TBCK, TBKBP1, TBL2, TBX19, TBX2, TC2N, TCEA2, TCEA3, TCF25, TCFL5, TCIM, TCTA, TCTN1, TCTN3, TDO2, TDP1, TDRP, TEAD2, TEAD3, TEAD4, TEK, TEKT2, TENT5C, TESMIN, TFAP2C, TFCP2, TFE3, TFEC, TGFBI, THAP8, THBS4, THEM6, THEMIS2, THNSL2, THSD4, THSD7B, THTPA, THY1, TIGD1, TIMELESS, TIMP1, TINF2, TJAP1, TLCD1, TLE2, TLR1, TLR2, TM7SF2, TM9SF1, TM9SF4, TMBIM1, TMC4, TMC6, TMCC3, TMCO4, TMCO6, TMED1, TMED3, TMEM100, TMEM120A, TMEM125, TMEM134, TMEM138, TMEM139, TMEM140, TMEM143, TMEM147, TMEM150A, TMEM163, TMEM170B, TMEM176A, TMEM176B, TMEM177, TMEM178A, TMEM179B, TMEM185B, TMEM186, TMEM203, TMEM205, TMEM219, TMEM231, TMEM234, TMEM243, TMEM25, TMEM250, TMEM254, TMEM39B, TMEM45B, TMEM61, TMEM79, TMEM81, TMOD1, TMPRSS3, TMPRSS4, TMT1A, TMT1B, TMTC1, TMTC4, TNF, TNFRSF1A, TNFSF10, TNIP2, TNNC1, TNNI3, TNNT1, TNS3, TOGARAM1, TOP1, TOP6BL, TOX2, TP53I3, TPBG, TPD52, TPK1, TPP1, TPPP3, TPRG1L, TPST1, TPST2, TPX2, TRABD2A, TRAF6, TRAF7, TRAM1L1, TRAP1, TRAPPC14, TRAPPC3, TRAPPC6A, TRIL, TRIM11, TRIM17, TRIM21, TRIM22, TRIM26, TRIM28, TRIM29, TRIM38, TRIM39, TRIM58, TRIP13, TRMT1, TRMT61B, TRNP1, TRO, TRPM4, TRPS1, TRPT1, TRPV1, TRRAP, TSC2, TSC22D4, TSEN34, TSEN54, TSNAXIP1, TSPAN1, TSPAN12, TSPAN14, TSPAN15, TSPAN33, TSPAN7, TSR3, TSTD1, TTC12, TTC13, TTC31, TTC32, TTC39A, TTC8, TTC9, TTI1, TTLL4, TUBA4A, TUBG1, TUBGCP6, TUFM, TUSC2, TUSC3, TYK2, TYMS, TYROBP, TYW1, U2AF1L4, UBA7, UBAP2, UBD, UBE2C, UBE2F, UBE2L6, UBE2Q1, UBTF, UBXN10, UBXN11, UBXN2A, UCHL1, UCP2, UGT2B7, ULK3, UPF1, UPK1B, UQCRC1, USP11, USP18, USP20, USP21, USP30, USP32, USP34, USP4, USP6NL, UTP14A, UTP25, UTP3, VAC14, VAMP1, VAMP8, VANGL1, VANGL2, VARS2, VASN, VASP, VCAN, VCP, VCPKMT, VEGFA, VEGFB, VEGFC, VGLL1, VILL, VPS16, VPS26B, VPS28, VPS37C, VPS37D, VPS72, VPS8, VSIG4, VSIR, VTCN1, VWA5A, VWF, WARS1, WASHC5, WBP11, WDR13, WDR18, WDR19, WDR26, WDR45, WDR45B, WDR7, WDR83OS, WDR90, WDR91, WDSUB1, WFDC1, WFDC2, WHR1, WNT7A, WNT9A, WRNIP1, WT1, WWC1, XBP1, XPC, XPR1, XRCC1, XXYLT1, YAE1, YEATS2, YEATS4, YIPF3, YJU2B, YPEL1, YPEL3, ZBED2, ZBED8, ZBTB10, ZBTB3, ZBTB48, ZBTB49, ZBTB5, ZBTB7C, ZBTB9, ZC2HC1C, ZCCHC8, ZDHHC12, ZDHHC14, ZDHHC16, ZDHHC23, ZDHHC5, ZFAND2B, ZFAND3, ZFP3, ZFP30, ZFP62, ZFP82, ZFTRAF1, ZFYVE19, ZFYVE27, ZIC1, ZKSCAN3, ZKSCAN4, ZMIZ2, ZMYND12, ZMYND15, ZNF10, ZNF107, ZNF112, ZNF117, ZNF134, ZNF136, ZNF138, ZNF142, ZNF16, ZNF165, ZNF18, ZNF182, ZNF185, ZNF200, ZNF202, ZNF211, ZNF212, ZNF213, ZNF214, ZNF222, ZNF224, ZNF227, ZNF229, ZNF232, ZNF239, ZNF251, ZNF256, ZNF266, ZNF273, ZNF274, ZNF282, ZNF3, ZNF304, ZNF316, ZNF317, ZNF324, ZNF329, ZNF334, ZNF33B, ZNF34, ZNF343, ZNF346, ZNF350, ZNF385A, ZNF404, ZNF415, ZNF419, ZNF428, ZNF43, ZNF432, ZNF433, ZNF436, ZNF439, ZNF461, ZNF473, ZNF48, ZNF512B, ZNF513, ZNF529, ZNF547, ZNF552, ZNF558, ZNF57, ZNF571, ZNF572, ZNF573, ZNF579, ZNF581, ZNF584, ZNF585B, ZNF589, ZNF596, ZNF605, ZNF606, ZNF607, ZNF610, ZNF623, ZNF627, ZNF629, ZNF641, ZNF646, ZNF662, ZNF675, ZNF682, ZNF691, ZNF692, ZNF696, ZNF7, ZNF700, ZNF746, ZNF749, ZNF75A, ZNF76, ZNF766, ZNF768, ZNF783, ZNF784, ZNF787, ZNF79, ZNF816, ZNF83, ZNF839, ZNF84, ZNF844, ZNF85, ZNF91, ZNFX1, ZSCAN16, ZSCAN18, ZSCAN29, ZSWIM4, ZW10, ZWINT, ZXDB
